Paper: PMC5844730 (part 1 of 2)
Gene lists read by software from the paper's tables and supplementary files (Rummagene). Names were converted to human gene symbols, whatever the organism studied; row order is not kept.

Column: oncotarget-09-12079-s009.xlsx-工作表1-Unnamed_3
Caption: proteins commonly detected in our and Martinez-Alguilar’s (or Dinets’s) datasets (Supplementary Figure 3 and **Supplementary Table 10**)
Genes (82): PRDX3, RSU1, HEXB, PDIA6, LAMP1, NCAM1, LMAN2, YWHAQ, IGFBP7, CTSC, GLIPR2, MIF, ERAP2, LAP3, SH3BGRL, PEBP1, LXN, VASN, EEF2, AGA, PCMT1, SH3BGRL3, ACY1, ADPRS, B4GALT1, CYRIB, CLTC, CLIC1, AKR1A1, CFL1, ARPC3, P4HB, TUBA1B, GRB2, SERPINB6, ANXA7, CALM1, SPARC, AKR1B1, NAXE, TIMP2, NPC2, GSTP1, PITHD1, PGLS, COL18A1, HSP90AB1, LAMP2, GM2A, RPL12, DSG2, AK2, MDH2, UBE2L3, EEF1G, FAM3C, ERP29, GNPDA1, PSAP, DPP4, CPPED1, RPLP0, NRP1, TXNRD1, CSTB, MMP2, LMNB1, UBE2V2, FAH, NID2, TBCA, HSPA5, GPNMB, CYCS, AGRN, FH, COL6A3, AHCY, ISLR, PFN1, RPSA, PTPA

Column: oncotarget-09-12079-s004.xlsx-Cystic_fluid_proteins_537-Unnamed_3
Caption: higher (∼7.8 fold) in our PTC samples compared to our benign cystic fluid samples (**Supplementary Table 4**)
Genes (521): TXN, CSTB, ITIH2, NPL, IGFBP7, ANXA4, GPI, BCHE, APOA4, CYCS, KPRP, SFN, C1QA, VIM, CLU, CDH1, PEBP1, PGAM1, HSPG2, MDH2, DPP4, S100A4, TUBB, VCL, KRT76, C8G, VSIG4, LTF, PYGL, CFHR1, PSAP, SPP1, KRT36, PCMT1, PROC, C9, AZGP1, IGFBP3, RTN4RL2, PI16, ARPC4, CTSL, COL18A1, TXNRD1, BLMH, CA1, KRT6C, GGCT, LXN, AOC3, BTD, AKR1A1, HMOX1, LAMP1, H3-4, DEFA1, RNASE1, GOT1, UBL4A, C1QB, C4BPA, APOE, HBG1, PSMA3, KRT13, HRG, PIP, ALDH1A1, SAA4, ADPRS, PRSS8, ADIPOQ, SPRR1A, RPIA, HBB, PRKCSH, KRT31, MST1, PDIA4, PSME2, MASP2, SERPINB1, KRT81, GPLD1, QSOX1, LAP3, S100A7, F2, ELANE, TF, B2M, KRT5, COTL1, F13B, KRT6A, ARFIP2, SERPINF1, PKM, B4GALT1, PDIA3, ARPC3, AZU1, GSR, TIMP1, TALDO1, PTGDS, HPD, GNPDA1, CPPED1, FLG2, LBP, NCAM1, NID2, APOD, GP1BA, RPL22, MMP9, CFL1, APOH, APOA2, POSTN, PLTP, KRT77, PSG1, NRP1, TGFBI, CHIT1, LDHB, CFP, SERPINA3, MYDGF, HRNR, COL6A3, VWF, MMRN2, RBP4, SERPINA4, PON1, ARF4, FGA, SLC4A1, F11, THBS4, DSG2, GPNMB, SOD1, NAMPT, CPN1, LUM, ALAD, ERAP2, H1-3, SERPIND1, SH3BGRL3, CAT, CNDP1, KRT33B, KRT83, F13A1, MASP1, MPO, AMY1A, F12, GLUL, SHBG, MDH1, FETUB, FGB, SERPINA10, FH, HSPA8, EEF1G, A1BG, PGK1, SDCBP, CD14, HMBS, PROZ, TKT, SERPINB6, LMNA, C8B, RPLP0, SOD2, CALM1, PSMB7, CFB, CTSS, ARPC1B, PRDX3, MIF, C1RL, RASGEF1B, ANXA6, TTR, DDT, CAPN1, CLSTN1, TG, CA3, SFTPB, HBG2, HBA1, ENO1, AK2, KRT82, ORM1, CFHR2, GC, TNXB, PGLYRP1, PSMB6, TUBA1B, HGFAC, LAMP2, LRRC15, KRT16, PEPD, YWHAZ, S100A11, AHSG, LGALS3, KRT37, CAP1, C1S, CPN2, COL5A1, JUP, FABP5, DBH, PSMB9, CP, PARK7, S100A8, RPL12, NME1, FAH, CCDC88A, KRT9, GLIPR2, KRT2, APOC1, LCP1, PRDX2, ECM1, CHI3L1, MRC1, SERPINA5, SLIRP, SELENBP1, COL1A2, SPTA1, CTSC, C3, ACTB, NPC2, FTL, SH3BGRL, LYZ, COL1A1, PSMB1, CFD, KNG1, MMP7, CCT4, VTN, ARL1, C6, ICAM1, PPIA, CD5L, SOD3, TPM4, LCAT, PCOLCE, PROS1, MMP12, A2M, UBE2L3, ARPC2, PSMB8, ACY1, CAPG, PYCARD, C8A, SERPINF2, PSMB10, ARID3B, BPGM, KRT17, SPRR2A, ANPEP, TIMP2, ACTN1, HBD, AFM, KRT33A, PCSK9, HSPA1L, C7, PSMB3, PPBP, PIGR, SSBP1, CALR, SERPINC1, CST6, F10, PRG4, KRT3, GSS, YWHAQ, PCYOX1, UBE2V2, ATRN, PSMA6, FCN3, LMAN2, COPZ1, APOM, TP53I3, LCN2, KLKB1, GLOD4, MBL2, APEH, NPEPPS, GM2A, ALDOA, RPSA, FLNA, ARG1, ARHGDIB, CD163, CFH, GRB2, RNASE2, HSP90AA1, GFUS, CRP, PPIB, LRG1, ARHGEF7, AGA, PSMB4, APOB, GAPDH, VCP, TBCA, SERPINE1, CLIC1, HP, CTSZ, TSN, CAMP, GSN, F9, CFI, CAB39, PNP, FBP1, PRDX6, DSG4, PRDX1, ERP29, S100A9, CLTC, H2BC5, PITHD1, EEF2, PSMB2, THBS1, P4HB, CRISP3, PGD, KRT4, LDHA, TUBA1A, ACTR3, PLG, YWHAB, PSMA4, PSMB5, PSME1, KRT75, APCS, KRT18, LHPP, AKR1B1, STOM, BLVRB, CAPZA1, JCHAIN, PSMA5, KRT34, SERPINA6, KRT10, C5, KRT73, CTSH, C4BPB, PDIA6, APOL1, EEF1A1, CYRIB, GPX3, AMBP, CFHR3, KRT1, MMP2, DSG1, KRT78, ARF1, H2AC4, CTSD, ACTN4, ANXA2, CST3, ITIH4, EFEMP1, APOA1, SERPING1, KRT35, H4C1, C2, HABP2, PSMA2, ORM2, VASN, ADA2, HPR, RNASE4, PFN1, CBR1, FCGBP, SPARC, COL3A1, ANXA1, IGFBP5, HSPA5, IGFALS, YWHAG, DCD, NAXE, TUBB4B, UGP2, AHCY, S100A6, PGLYRP2, ALB, PSMA7, PTPA, HEXB, CA2, VSIG8, KRT14, SERPINA7, TPI1, CRTAC1, FN1, C1R, MCAM, PSMA1, RPS27A, FBLN1, ACE, HPRT1, RSU1, GSTO1, HPX, CPB2, KRT85, GCLC, CETP, LMNB1, HSP90AB1, FAM3C, C4A, ITIH3, TUBB2A, KRT84, FTH1, MSN, DSP, APOF, FGG, YWHAE, AGT, ITIH1, CDH5, PGLS, BASP1, CHI3L2, ANXA5, COMP, C1QC, IGSF1, GSTM3, GDI2, KCTD12, IDH1, PKP1, LGALS3BP, H2AC7, GSTP1, SERPINA1, C4B, BPIFB1, AGRN, IGF2, ARL5B, ANXA7, CTSB, KRT86, PZP, ENPEP, ISLR, LTA4H, CLEC3B, GGH, SELENOP

Column: oncotarget-09-12079-s002.xlsx-Hu_14_column_binding_proteins-Unnamed_3
Caption: were subjected to in-gel tryptic digestion and identified by LC-MS/MS analysis using an LTQ-Orbitrap. **Supplementary Table 2A**
Genes (119): TG, H1-3, KRT13, PON1, HSP90AB1, DCD, C1QC, PLG, KRT3, KRT75, CFB, DEFA1, A2M, SERPING1, KRT1, KRT14, GAPDH, TTN, SERPINC1, HBD, ALB, SERPINA3, UMOD, FGG, APOE, KRT31, ITIH4, GC, APOB, KNG1, C4A, LRG1, LDHA, CFH, KRT8, GLIPR2, HRG, A1BG, FCGBP, APOA4, CD5L, C4BPA, AGT, TTR, PIGR, KRT5, ACTB, C5, S100A8, VTN, FTL, FN1, KLKB1, KRT34, APOH, GPX3, AFM, HBA1, PRDX1, HRNR, C1QB, KRT84, TALDO1, ORM1, FCN3, KRT2, APCS, FGB, SERPINA6, C3, C8G, KRT85, TF, HBG2, BLVRB, KRT10, HP, KRT16, KRT6B, PGK1, GSN, APOM, AHSG, CA1, SERPINA1, APOD, HBB, KRT4, APOL1, CLEC3B, TGFBI, RPL22, AZGP1, MASP2, FGA, H4C1, ORM2, CLU, EEF1A1, KRT9, CP, KRT6A, APOA1, AMBP, JCHAIN, ELANE, CTSD, LTF, HPR, APOA2, HPX, DSP, ITIH2, KRT81, LGALS3BP, ITIH1, FTH1, KRT17, SERPINB1

Column: oncotarget-09-12079-s002.xlsx-Crude_PTC_Cystic_Fluid-Unnamed_3
Caption: were subjected to in-gel tryptic digestion and identified by LC-MS/MS analysis using an LTQ-Orbitrap. **Supplementary Table 2A**
Genes (207): KRT13, VIM, C1QC, HPX, KRT2, CPN2, APOD, F2, CHIT1, ENO1, KRT1, HBD, HABP2, SPRR1A, LRG1, KRT81, LDHA, CFH, CCT3, CSTB, AGT, GPLD1, C8B, H3-4, KRT17, S100A9, RPS27A, FN1, TALDO1, GC, DCD, ORM2, KRT9, LDHB, HBA1, KRT6A, HSPB1, C9, IGLL1, C2, LRRC15, C1QB, TGM3, KRT78, APOB, C1QA, AMBP, SERPINB3, SERPINA3, VSIG8, GPI, PSMB1, AZGP1, C6, HRG, CP, IGFALS, KRT80, TTR, LUM, EEF1A1, C4BPA, SERPINF2, C1S, APOA2, ITIH2, APOE, PRDX1, S100A8, ASS1, PON1, FGG, A2M, QSOX1, FCGBP, FCN3, AHSG, PLG, TF, KPRP, LTF, KRT4, HSP90AA1, GDI2, HBG1, ALDOA, MPO, GAPDH, SERPINC1, H2AC1, CTSD, ITIH3, APOA4, CAT, SERPINA5, SAA4, TGFBI, SERPINA4, GGCT, ATRN, FLG2, KRT14, SERPIND1, CALML5, PRDX6, KRT34, FETUB, LGALS3BP, SERPING1, SFN, H4C1, CTSB, C7, APCS, CFB, JUP, FTL, DPYSL3, HSPA5, MMP9, TTN, DSC1, APOH, KRT5, BCHE, KRT6B, SERPINA6, AFM, VWF, KRT31, ANXA2, PRDX2, APOA1, VTN, CFI, SERPINB1, SOD2, PROS1, ORM1, MDH1, YWHAZ, PSMB5, CPN1, C5, TPI1, ALB, PLTP, KRT83, SERPINF1, LBP, SERPINB12, DSG1, KRT77, ITIH4, C8G, C3, FGB, KNG1, PGLYRP2, LGALS7, CA2, DSP, PKP1, TG, PLEC, CLU, GPX3, KRT75, ARHGDIB, C8A, ALAD, HBB, RBP4, SERPINA7, KLKB1, ACTN1, KRT84, C4A, KRT10, CFHR1, HP, GSN, CAPG, KRT36, SPRR2E, LCP1, MSN, FGA, HRNR, PKM, LCN2, BLVRB, CHI3L1, PPIB, CSTA, S100A11, CA1, FTH1, GSDMA, KRT16, H1-3, A1BG, SERPINA1, ITIH1, FLG, ACTB, GSTO1

Column: oncotarget-09-12079-s003.xlsx-Benign-Unnamed_3
Caption: is much less than the number of proteins (488) identified in the depleted sample (**Supplementary Table 3B**)
Genes (340): ACTN4, SERPINF2, HBG2, HSPA1L, PSME1, PSMB7, DSG1, PDIA3, APOA1, APOB, F12, SELENBP1, SERPINC1, PIGR, SERPIND1, TF, ARPC4, CHIT1, IDH1, TXN, F9, FCN3, PZP, HP, BTD, PSMA4, CFH, PROC, ARHGDIB, CDH5, LRG1, FN1, MSN, PSMB4, APOA4, VIM, FETUB, C6, CAPN1, C1S, CTSS, PGK1, YWHAE, S100A8, GSTM3, LGALS3, COL1A2, TPM4, LBP, C2, SPRR1A, ANPEP, PARK7, PRDX1, KRT18, KRT2, SOD1, EEF1A1, KRT31, VTN, LDHB, TPI1, FBP1, A1BG, CPN1, PSMA5, KRT86, YWHAG, ANXA5, KRT83, PSMB1, KRT13, THBS1, FGG, SERPING1, TSN, HRNR, FLNA, APCS, KRT85, IGSF1, PSMB2, PSMB8, CAPZA1, GDI2, QSOX1, SSBP1, CTSB, SOD3, GAPDH, ARID3B, RPL22, C8G, KRT5, SOD2, FCGBP, ARL5B, TKT, MPO, MYDGF, CALR, PCSK9, COL1A1, PROS1, ENO1, FTH1, HSPG2, APOE, C4A, PSMA1, TUBB4B, YWHAB, UBL4A, C1QC, DEFA1, NAMPT, S100A4, PRDX6, CST3, HMOX1, COL3A1, CP, HSPA8, HBD, ALDOA, KRT4, CTSD, F2, KLKB1, POSTN, APEH, ARPC1B, PSMA7, PLTP, PSME2, CAPG, VCP, ECM1, PCOLCE, PEPD, ARPC2, CCT4, ADIPOQ, SERPINF1, GP1BA, SERPINA7, ITIH3, GPLD1, LGALS3BP, HBB, CHI3L2, LTF, YWHAZ, KRT6A, FBLN1, NME1, TGFBI, BLVRB, LTA4H, LDHA, PSMB5, ITIH1, ANXA2, C1QA, CLEC3B, C7, GSTO1, CLU, ORM1, GC, C1R, APOH, KRT16, SERPINA3, FABP5, PSMB3, ALB, HPX, C8A, FGA, PSMB6, SDCBP, HABP2, PGAM1, S100A6, KRT17, C8B, CLSTN1, BASP1, AMBP, VCL, PSMA6, C3, AHSG, CAT, H4C1, TG, S100A7, LYZ, CTSL, GPX3, GLUL, ATRN, MCAM, ARFIP2, IGFALS, ANXA6, PPIB, MDH1, ACTN1, FTL, ANXA4, GSS, UGP2, C1QB, CHI3L1, ARF4, LUM, GFUS, HRG, CFI, DSP, LMNA, GPI, CFP, ALAD, PRKCSH, H2BC5, KRT1, APOL1, KRT10, PLG, TALDO1, H3-4, CPB2, COTL1, SERPINB1, AGT, AZGP1, PGLYRP2, CDH1, CA2, CFB, KPRP, GSR, MMP7, CD14, CNDP1, CTSZ, KRT36, GOT1, SERPINA6, RPS27A, F11, AMY1A, ACTB, ACTR3, ITIH2, ELANE, C5, PKM, CFD, GGH, HBA1, TIMP1, HSP90AA1, MMP9, CBR1, A2M, GLOD4, F13B, COMP, CD163, PSG1, SLIRP, JUP, CFHR2, KRT14, KNG1, C9, H1-3, SERPINA10, APOD, PDIA4, STOM, PSMA3, PSMA2, S100A11, CCDC88A, S100A9, CAP1, CRP, COL5A1, SERPINA4, RPIA, KRT9, SERPINA1, AFM, MRC1, SERPINE1, PSMB9, FGB, CPN2, NPEPPS, FLG2, LCP1, GCLC, GSN, ARL1, MBL2, H2AC4, APOA2, RTN4RL2, C4BPA, TUBA1A, EFEMP1, BPGM, CFHR1, PON1, TUBB, RBP4, PNP, B2M, C1RL, SERPINA5, ITIH4, CA1, MMP12, BCHE, HPRT1, PPIA, SLC4A1, LCN2, TP53I3, DCD, GGCT, PGD, COPZ1, ANXA1, PRDX2

Column: oncotarget-09-12079-s003.xlsx-PTC-Unnamed_3
Caption: is much less than the number of proteins (488) identified in the depleted sample (**Supplementary Table 3B**)
Genes (472): HSPG2, ACE, HSPA1L, BLMH, FCN3, IDH1, IGFALS, ITIH3, DDT, CPPED1, CTSZ, AMY1A, BCHE, GM2A, PGLS, DBH, RPSA, MMP7, PEBP1, LGALS3, HSPA8, IGFBP5, CAPZA1, BPGM, PSME2, KRT83, GOT1, ERP29, C1RL, TIMP2, KRT4, MYDGF, LTA4H, C6, CAP1, KRT34, TG, CD14, AFM, HGFAC, CPN1, PGLYRP2, LRG1, ACTB, SERPINC1, C2, PSMA6, LMNA, TXN, HBG1, GSTP1, F13B, MDH2, LDHA, HP, TUBB2A, HBD, CLU, EEF2, C7, RNASE4, LCAT, HPD, TP53I3, PKP1, VCL, CAMP, P4HB, TSN, KRT3, PDIA3, DEFA1, SERPINA6, CFH, COL1A1, PCYOX1, H4C1, ANXA1, ARF1, PPBP, LCN2, GPNMB, JCHAIN, KRT33A, GLOD4, ITIH1, PYGL, HSP90AA1, VSIG8, ITIH4, GGH, LAP3, ANXA2, CFP, B4GALT1, UBE2V2, NAXE, RPL12, DCD, LBP, APOD, MMP2, SERPINA5, CPN2, CTSS, CAB39, NCAM1, SERPING1, KNG1, CD5L, CLTC, PNP, GC, APOE, CFD, C4BPA, PKM, RNASE1, PLTP, C4B, THBS4, C1R, TF, VSIG4, SHBG, AZGP1, FCGBP, CTSH, HBB, CTSC, GNPDA1, KRT6C, AZU1, TBCA, KRT82, ANPEP, GLIPR2, KRT81, YWHAB, FTL, RNASE2, F12, SELENOP, SPARC, C1QA, APOH, LTF, LAMP1, ALDOA, PGAM1, KRT35, EEF1A1, CD163, AOC3, TNXB, SERPINB1, TTR, CDH1, HPX, ARPC4, ARPC3, PGK1, LYZ, SERPINF1, PSMA1, CETP, RASGEF1B, PRDX1, PSMB3, TALDO1, AKR1A1, BLVRB, KRT2, CTSD, PIGR, SOD1, ANXA5, RTN4RL2, H3-4, FH, DSG4, GPX3, CFHR1, CRP, TUBB4B, PTGDS, ENO1, CAT, ORM1, APOC1, SFN, MASP1, KRT9, F9, CYCS, PPIA, AGA, S100A6, CA1, ENPEP, CFL1, H2AC7, LMNB1, ERAP2, PSMA7, POSTN, SH3BGRL, GAPDH, IGFBP3, ARG1, PRDX6, FGA, FLG2, FGG, MBL2, C1QC, C9, ALAD, PSMB6, KRT6A, CA2, JUP, PEPD, IGF2, PRDX3, PCMT1, TPI1, SFTPB, HEXB, KCTD12, TPM4, CSTB, IGSF1, LUM, NRP1, ADPRS, C8A, PSMA3, DSG1, CLEC3B, LGALS3BP, CFI, LDHB, PI16, ECM1, FBP1, PROS1, ORM2, MSN, SAA4, C1QB, APOF, APOA2, AMBP, PSAP, SPTA1, PRSS8, PROC, GPI, F11, IGFBP7, KRT78, HBA1, KRT31, DSG2, AGT, APOM, CAPG, ISLR, PIP, SERPINA10, BPIFB1, HSPA5, TUBA1B, KRT76, LMAN2, KRT36, CHIT1, NPL, VIM, F2, PCOLCE, FETUB, NME1, GSS, MMRN2, YWHAQ, QSOX1, PRKCSH, C1S, GSTO1, KRT10, KRT84, PITHD1, AHSG, SERPINB6, PSMB1, PTPA, GSR, SERPINA1, RPIA, CHI3L1, HABP2, FN1, CALR, LCP1, YWHAZ, KRT85, B2M, AGRN, FABP5, TXNRD1, CRTAC1, CDH5, ITIH2, DSP, RPLP0, YWHAG, MCAM, PSMB8, LAMP2, ANXA7, ARPC2, CFHR2, SERPINA4, ALB, PGLYRP1, GSN, HMBS, CAPN1, CFHR3, COL3A1, MIF, PDIA6, CTSB, DPP4, ACTR3, CST3, APCS, LXN, ICAM1, SELENBP1, S100A8, KRT33B, LHPP, KRT77, ACTN1, PSMB10, GCLC, ADIPOQ, KRT13, HPR, AK2, C3, PSMA4, VASN, H1-3, FLNA, BTD, S100A9, PSMB2, EFEMP1, C5, FTH1, CFB, COL18A1, PSMB4, FBLN1, COL6A3, PDIA4, PSMA5, KRT75, GP1BA, CST6, STOM, AKR1B1, HPRT1, SERPIND1, NPC2, A1BG, VWF, GGCT, FAH, ARHGDIB, VTN, RPS27A, MMP9, PFN1, CLIC1, APOB, C8B, THBS1, PSMA2, SH3BGRL3, SERPINF2, YWHAE, RSU1, CNDP1, HRG, PSMB7, S100A11, GPLD1, CALM1, PARK7, CA3, A2M, PPIB, MPO, FGB, KRT5, KRT16, ARPC1B, PSMB9, PSMB5, SPP1, FAM3C, SOD2, APOA1, KRT17, KRT73, MASP2, CP, GDI2, HMOX1, F10, ALDH1A1, TKT, MDH1, UGP2, KRT1, MST1, SERPINA7, LRRC15, GRB2, ACY1, CLSTN1, PLG, TIMP1, UBE2L3, KPRP, S100A4, NID2, CPB2, CYRIB, AHCY, TGFBI, ADA2, APOA4, HRNR, PON1, KRT37, RBP4, EEF1G, PRDX2, PGD, PRG4, F13A1, CRISP3, KLKB1, C4BPB, SPRR2A, HSP90AB1, SERPINA3, PYCARD, KRT14, ACTN4, PSME1, PROZ, APOL1, ARHGEF7, ATRN, C8G

Column: oncotarget-09-12079-s003.xlsx-CGTH_W3-Unnamed_3
Caption: is much less than the number of proteins (488) identified in the depleted sample (**Supplementary Table 3B**)
Genes (1901): PDIA5, BZW1, CRIP1, MCM3, SRM, NLN, HSPA9, SUB1, NRDC, RPS21, CPE, DYNC1I2, SCFD1, ITGB1, DYNLL1, LOXL1, AARS1, TRAP1, DBI, KRT5, ITGBL1, FLOT1, RPL17, COL5A1, AKR1B1, TPT1, PAF1, APEX1, EXOSC6, PIGK, RANGAP1, EFEMP2, NOP16, EXTL2, COPZ1, GGH, CDH11, SAE1, EFTUD2, LRPPRC, SRSF1, PICALM, GART, PSMA6, RPL36, PPA1, RPS15, HK1, CSNK2B, ECSIT, AHCY, SPOCK1, MGAT5, RPL36A, C1QBP, EIF4G1, TEX10, RPL29, PTBP1, IDH3B, MCM6, FBN2, COPG1, PXDN, SNRNP70, RAB2A, RSU1, EMD, CYC1, TMX3, DTYMK, ERO1A, USP7, EIF4A1, PFDN2, EIF2S2, RPS11, COASY, ECH1, YWHAB, P4HA2, PSMC5, RPS4X, PCDHGC3, EEF1A1, LYPLA1, MAN1A1, PAFAH1B3, COLGALT1, PCK2, MANBA, TMED9, OSGEP, CORO1B, NUP85, PPP2R1A, H1-0, SEC24C, CAP2, ACTR1A, ALDH2, ACO1, EHD1, SEC61B, DPP3, KIF23, SERBP1, RPL23A, VPS35, SNRPA1, STAT1, GATD3, AP2B1, TP53I3, SEC23A, COPB2, CAPG, FSTL1, CASP14, YARS1, CISD1, MCM4, TRPV2, VAPA, FKBP7, EIF3A, B2M, SNRNP200, LAP3, NT5E, COL3A1, RPL18, S100A11, CS, WARS1, NAPA, RPL13A, UBE2V2, LETM1, PSMD1, SIL1, CANX, TPI1, GLRX3, DLD, CAPRIN1, SLC7A5, TBCA, TRNT1, MRGBP, PMM2, SERPINB7, UBE2L3, IGSF8, VAT1, CDH6, PPIA, PSMD6, CSNK1A1, LGALS7, HDAC1, HMGCL, MBOAT7, IPO9, FDPS, RPL22, CARM1, ALDH7A1, TUBA4A, NT5DC1, PSAP, TNPO1, FUBP1, COL4A2, PDCD5, AK1, LMNA, DDX6, MDH2, CDH13, AK2, CPNE1, ITGA3, CCN1, RPS16, YWHAZ, DNAJB11, EZR, SF3B3, COPS3, FBXL18, IFITM1, TUBB3, CUTC, PTPN11, SIGMAR1, MYBBP1A, CYRIB, SLC25A3, MCAM, DNM1L, RPS27A, BCAT2, GALNT10, COPS4, FASN, PCSK5, POLR2G, ECI1, KRT1, GSN, GTPBP4, MYO1B, ERLIN2, DNMT1, NUCKS1, IGFBP5, PEX11B, MPC2, SGCE, ANXA2, TOR1A, PPT1, PRKAR2A, PRCP, PRPS1, ADGRL2, EIF2B2, TUBB4B, GSR, RAB18, SPTBN1, ENOPH1, ERP29, RPL23, S100A4, CAVIN1, NIT2, MYOF, YIPF5, GNB2, SPCS2, DCTN1, SLC25A5, RAB7A, TMEM33, TUBB, PRDX6, ADK, MRPS5, ATP5ME, PREP, SERPINF1, DHX15, MAN2B1, SBDS, TSKU, CSNK2A1, SYNCRIP, PPP3CA, PSME2, ARPC1B, BCS1L, PNPO, EXT2, HNRNPF, PDXK, ACAA2, ERP44, RPL8, RPL15, MRPL43, SMC1A, ANXA7, HEXA, HADHB, LMNB2, ATP1B1, MESD, ANP32E, MRPL1, PYCR3, QSOX2, NOMO1, GPS1, USP9X, MRTO4, TPM3, EIF2S3, RBM25, ANXA6, THOP1, ATP5F1A, RPL26, HNRNPAB, HARS1, BAG2, ABCA13, PTPN1, CLPX, ATP6V1H, MGAT1, TXNL1, PPP4C, PSMB6, RPP30, GOLGA7, PAM16, POLR1C, RRAGC, BRCC3, MOB3A, SEH1L, SEC63, SMC2, GSTO1, RBM14, SLC16A1, ATP5MG, RAD23B, RAB8B, WDR18, ANKH, HSP90AA1, LRRC59, PPP2R2A, FN1, UBA3, METAP2, GALE, HNRNPU, PGM3, SYNJ2BP, LSM3, ARIH2, FKBP4, ENO2, PCSK9, B3GAT3, SF3A3, SLC25A6, MRGPRF, PDCD6IP, YKT6, ADAR, ARCN1, PRMT5, ECM1, NUDCD1, GLG1, REXO2, TGFBI, RPN2, EHD4, MRPL28, PDAP1, PRPF19, ECE1, HNRNPR, UBLCP1, GLO1, FBL, ANXA1, PITPNB, ATP5MK, EIF3B, AFP, RPL21, B3GALT6, SPRR2A, FLNA, MET, DTD1, KHDRBS1, PRKACA, ACIN1, TMX1, PYGB, NDUFA7, KRT85, CRYZL1, IGFBP3, PPP2CA, LSM2, BUD31, PYGL, MDH1, HSPA5, FARSB, ITGA2, ATP5F1B, TFG, KRT3, THG1L, CNPY4, MRPL48, BLVRB, ANXA4, FAM20C, NT5C2, SF3B6, PROS1, EIF3D, AHNAK, CD151, COPS5, XPNPEP1, OLA1, KRT6A, UBE2K, ARHGAP1, SARNP, ANGPT1, PHF5A, UPP1, AKR1B10, MFGE8, ITGAV, ABCB7, RALB, NID2, SEMA5A, NDST1, FASTKD4, BGN, POFUT1, RRAS, TIPRL, IRGQ, SGTA, GAPDH, COL1A2, PDIA4, GDI2, CALM1, BLVRA, PGRMC1, NCSTN, RHOA, ETF1, DHPS, NCAM1, NIF3L1, FAHD1, VAMP3, KPNA1, RPL19, NLE1, KRT4, PSMC1, KCTD5, CIRBP, TBCD, IPO7, HSP90AB1, KRT14, SNRPD3, EIF6, PPP5C, PSMG3, PLIN3, LUC7L2, RABL3, EMC3, ARPC3, S100A8, TRMT6, ITIH2, PRDX4, MFAP2, CRYZ, CYB5R1, CUTA, PSME1, GLUD1, UMPS, EDF1, DENR, ATP6V0D1, ITGA6, XRCC5, TRA2B, SETD7, COL1A1, CCN2, RUVBL2, PPME1, UBE2M, RPL32, HNRNPL, ECPAS, BMP1, PPM1G, SLC3A2, NAP1L1, HP1BP3, WDR36, CTSL, RPA2, CSPG4, UROD, ARF4, HNRNPA1, P4HA1, HSPB1, DDX27, SRP54, ALG1, ACAD9, TRIP13, RAB6A, C11orf68, EIF4G2, ACOT13, TXLNA, EXOC8, COL23A1, NEO1, MRPL46, SRRT, PSMD11, CAPN1, UBA2, U2AF1, HSP90B1, PPP6C, TRIM16, BCAS2, CFL1, FBLN1, EFEMP1, APLP2, SLC1A4, CAPZA2, STC2, DNAJC9, SMS, CDIPT, RAB11B, IGF2BP1, FABP5, VPS37B, ICMT, RTCA, PSMC2, PEPD, SRI, COMT, PSMD9, SF3B4, PFN1, PFKP, PURA, PFKM, USP14, CALD1, CPPED1, CD63, NID1, DKC1, HSD17B12, H4C1, PWP1, LMAN1, BOLA2, HDAC2, S100A9, EMC8, PSMC4, PSMG2, PRDX1, CDK5RAP3, DNM2, PHB2, IVD, GSTM3, H2AC7, NCAPG, SEPHS1, BRIX1, RPL35A, SF3A2, ST13, HEXB, STXBP3, ELAVL1, RAB35, GFPT1, THUMPD1, SNRPB, RAB10, SPARC, CDC73, DDOST, AGO1, RPS27, DNAJB1, PLPBP, CD44, KRT10, OSTF1, GPX1, DLST, MATR3, ACYP1, DYNC1H1, GET3, KARS1, TNFAIP6, NUBP2, SETD3, SRSF2, CCAR2, TTC1, LUC7L3, DBNL, PTK7, ANP32B, DNAJC10, HNRNPUL1, DCD, PRKAR1A, AP2A2, RPL10A, ALDOA, OTUB1, SNRPF, TWF1, FUNDC2, LSM4, AHSG, SELENOF, RNASE4, LTBP2, RAB1A, PPA2, PAFAH1B1, GSTP1, TMEM132A, FMNL2, SSU72, WNT5B, RAB8A, PSMC6, PCMT1, PGK1, KHSRP, PSMD5, GLIPR2, BAX, RMDN1, FHL3, NONO, ARMC8, GALNS, TCEAL3, MAP1B, CZIB, HSPA1A, NDUFA5, HSPBP1, UGP2, GPC1, GM2A, KPLCE, ITGB5, EFNB1, SKIC8, SEPTIN9, HMGB2, LDHB, LOXL2, GREM1, TFAM, SNRPA, IARS2, UQCRFS1, FAF2, EIF3M, HMGB1, TP53RK, TRAPPC4, MARCKS, ARIH1, NLGN4X, COPS2, NUCLEOLIN, UQCRC1, MAN1B1, RPL11, COX4I1, EMG1, EXOSC4, SELENOH, SH3BGRL3, RPL35, SDCBP, LGALS3, TGFB1, QDPR, SCRN1, RCC2, YARS2, HSPD1, NCBP1, RPS23, DLAT, SEMA7A, S100A7, RSL1D1, DECR2, DPH5, RO60, AP2M1, NIP7, FARSA, PTMA, DNAJC8, CUL3, ERLIN1, L3HYPDH, CDC37, COPS6, PTPRK, PAPSS2, CTSD, CCT3, OLFML2B, AKR7A2, PARVA, NARS1, SLC2A1, MCM7, RPL6, CHCHD3, ECI2, GIPC1, ELMO2, CTHRC1, RBBP7, SVEP1, GMPS, ABRAXAS2, UCHL3, COL18A1, COPS7B, ELOB, PABPC1, NFS1, UCHL5, PSMD2, EPDR1, TOMM20, SRP68, GRHPR, DNPEP, DIAPH1, DYNC1LI1, S100A6, IMP4, SRSF3, SUN1, ENAH, IQGAP1, PACSIN2, SRSF9, LGMN, AP1M1, TRIM28, TMED10, CYCS, TUBA3C, XRCC6, KPNB1, MRC2, MRPL9, BRAT1, HIBADH, PUF60, XYLT1, TSLIG3A, LGALS3BP, CISD2, INTS14, XPO7, ESYT1, VARS1, NAMPT, PSMD3, SRP14, PPIL1, HMCN1, FAM234A, PFDN4, FKBP9, PAM, BPNT2, PIN4, CUL4B, SFXN3, EFHD2, BZW2, IGF2, GNG12, APP, TMPO, MYADM, PNPT1, TBCB, COPS7A, ATP2A2, PTPA, GPI, RBBP4, DARS1, GLS, SACM1L, COX5B, MTPN, TRAPPC1, PDCD6, CIAO1, LUM, HBB, P3H1, HADHA, KRT13, PRDX3, CXCL12, TUFM, FHL2, ACSF2, PABPC4, ARL8B, CAB39, RPS12, UBE2I, RPN1, AP1G1, RAE1, GANAB, KRT77, PIGS, WDR5, VEGFA, DUT, PDHB, ETFA, DSP, CLU, TXN, PPAT, ATAD3A, CD82, DPYSL3, RTCB, ACTL6A, KRT76, ALDOC, MCTS1, AP2A1, AKR1C1, CAPN2, LMAN2, COPA, MYL12A, CST3, CDK6, SLC25A11, PGLS, ALDH18A1, EGFR, CAND1, SLC25A12, VCP, SEC61A1, CTSB, TCERG1, TACO1, PPIB, H2BC3, PSMD14, MAT2B, PGM2, LANCL1, SRP19, CASP3, PDIA3, FUS, TNC, MMP2, PDGFRA, RAD50, PLAA, MRPL20, ARHGDIA, NDUFS1, PLAT, NUMA1, NOP10, ACP1, SUCLG1, KIF5B, LASP1, DAD1, RPL18A, DHRS4, CBX3, RPS18, RPS3A, RECQL, NUCB1, NFU1, COX5A, TATDN1, VCAN, TOP2A, CARS1, NCLN, TIGAR, SERPINB8, VAPB, DPYSL2, SPON2, RALY, ABCD3, NUDCD2, MMP1, RPS9, KPNA4, JUP, TENM4, STMN1, FUT8, NSFL1C, YWHAQ, NDUFS3, ENPP1, MACF1, PSMD13, FTL, NIPSNAP3A, PDGFRB, CACYBP, CYFIP1, LAMP2, SERPINI1, ZW10, CKAP5, FLG2, PSAT1, GUK1, VASN, AEBP1, PRDX5, EIF5A, ALDH3A1, NUP160, YTHDF1, TYMS, KLC1, MTHFD1, ADH5, AIFM1, CPNE3, CRK, NOP58, SET, HSPA4, CALU, RPS17, RP2, RPLP2, FLNC, ANG, RPS28, SDHA, SEC23B, SLIRP, AIDA, COL8A1, NASP, QNG1, DDX1, ACADVL, TSN, AARSD1, UNC45A, RAB21, EIF3J, RPS13, EMILIN1, TOMM34, BLMH, FAT1, BSG, ARPC1A, MACROH2A2, HMGA1, CCT8, CBFB, RPS8, KRT9, ACTN1, FAH, NME2, ETFB, SUN2, PPP1R7, TPD52L2, HMGA2, H2AZ2, LAMA4, EHD2, TFRC, NPC2, LTA4H, IKBIP, PITHD1, GSS, TES, RAB23, SPTLC1, SPR, TPM2, LAMB1, IMPDH2, OLFML3, TENM2, CPVL, YWHAH, NUDT21, HNRNPD, HNRNPA0, EVA1B, CWF19L1, ACTN4, LANCL2, HNRNPM, EIF4A2, RAN, DDB1, ZPR1, CRISPLD1, PPIL3, SDF4, RPS14, PTGFRN, COPB1, PGAM4, SEPTIN11, RPS3, STIP1, ARF1, CANT1, PTPRF, G6PD, TRA2A, GNA11, SGPL1, CCT6A, BTD, POSTN, CSTA, MIF, PLA2G4A, GSTT2, TPM4, TOR1AIP1, PYCR2, HRNR, DCBLD2, CCT4, VDAC1, GSTK1, SF1, RFC4, BPNT1, HNRNPUL2, MEMO1, ATP6V1D, IMPA1, PAK1IP1, ILF2, EIF3E, GCDH, MRPS27, FAU, HSDL2, PLS3, SUCLG2, MMP14, PCOLCE, PODN, MSH2, GAR1, FLII, H6PD, G3BP1, PBK, DECR1, SMARCD2, NDUFB5, RPF2, DCXR, EIF2AK2, THOC1, PTX3, TBL2, RAD1, TNPO3, CPT1A, ELOC, TUBG1, ADPRS, HNRNPA3, MSN, OGDH, PRPF8, ANP32A, PMPCA, S100A16, TIMP3, DDX5, PFDN5, IGFBP4, MRPL38, SCP2, PGP, LRP1, RIDA, EPRS1, HYPK, ANXA11, RPL14, FLG, GSPT1, GINS3, H1-10, SRSF7, BCAP29, SMC3, ARPC2, NIPSNAP2, EXOSC5, HLA-A, ALDH16A1, VDAC3, IARS1, CBS, AP2S1, SEPTIN10, SSB, PDHA1, GPNMB, APOBEC3A, PAFAH1B2, TRMT1, NCEH1, H1-5, SSRP1, SEC24D, RPL9, ATP5PB, DDAH2, COPE, KIFBP, ECHS1, VPS25, FBN1, CMSS1, EEF1G, S100A13, RPL5, RRP9, HADH, CAP1, MLEC, DCTN2, RPL4, PKM, NAA10, DNAJC3, NCAPD2, SNRNP40, ARGLU1, VPS29, GBE1, PLOD3, BPGM, PIP, RPIA, RDH11, PSMD12, NACA, CHLSN, GNAS, RTN4, RCN2, STXBP1, GSTM1, PDLIM1, UGGT1, GNAI3, ABHD10, SEC11A, NUP155, RBM8A, COX6C, TBL1XR1, GNB1, CSNK2A2, DARS2, PROCR, PSMB1, CBX5, SERPINC1, RPS26, RPL12, GNS, CTNNA1, NUDT5, GALC, TSPAN14, PRMT1, TMX2, STUB1, MYO1C, RAB5B, SERPINH1, RAB34, CNOT9, SLC16A3, PPP6R3, IPO4, MAN2A1, GINS2, RPLP0, DYNLRB1, NAA38, PRPF6, AIP, TUBA1B, CCT7, ERGIC1, RARS1, TIMM50, RPL27, TIMP2, ACAT2, HM13, PGD, ME1, CLIC1, RPL34, PSMA3, CNN2, LONP1, PSMB7, MYL6, HSPE1, CAPZA1, HINT2, GCLM, HINT1, RRAS2, GBA1, EEF1B2, SPTAN1, IGBP1, PSME3, HSPH1, WDR82, CNDP2, PFAS, OPA1, BCCIP, VPS33B, SNX12, OXSR1, CCT5, MAP2K2, EPHA2, API5, IDH3A, DNAJB4, TECR, SUPT16H, LGALS1, EXT1, PFKL, DSG1, PSMA4, ISLR, SRPRB, PSMA1, GALNT2, NRP2, TKT, CPSF6, B4GALT1, CAMK2D, MAP2K1, HBA1, METTL1, ATL3, CLSTN1, NMNAT1, LDLR, COLEC12, VCL, FERMT2, TUBA1A, ZMPSTE24, PCBP1, HNRNPDL, STRAP, RPS19, MRRF, TMEM43, DNAJA1, RNH1, RPS6, TARS1, LSM6, LBR, GMPPA, RPA1, DKK1, GCN1, PES1, ALB, MRPS15, KRT78, CRKL, NDRG1, OAF, GPX8, ACO2, DCK, MYH9, SORD, HAT1, NUTF2, PCNA, SRP72, PA2G4, RBM39, BAG5, SLC1A5, KRT2, HMGCS1, PURB, MMP3, ASNS, IDH2, ACADM, DDX3X, LTF, CNP, RAB5C, OXCT1, GOT1, UAP1, ENPP2, DDTL, THBS2, PSMB3, HSPA13, GAA, RAB32, ANXA5, SERPINE1, SLC25A13, TWF2, NANS, EIF2B5, ATP6V1E1, NCDN, NSDHL, POLR2C, COL10A1, MACROH2A1, EIF5, RUVBL1, TCP1, IGFBP6, S100A10, RPL7, CORO1A, TXNRD1, COTL1, SEPTIN7, AK3, DHX9, ANKFY1, SF3A1, SRPX2, NDUFS2, KPRP, RCN3, BCAP31, CD59, RPS7, OGFOD1, ABCE1, CHTOP, DRG1, DRAP1, SEC13, HNRNPC, H1-2, SND1, TIMM44, OSTC, PARK7, SAR1B, FAM180A, LIPA, ITGA5, SNX6, ENG, SLC25A1, CHAF1B, RPSA, LRRC47, TTYH3, CLTC, XPO1, YWHAG, COL6A3, EIF2B4, SLC25A10, PCNP, YBX1, PRPSAP2, NDUFB4, IGF2BP3, ASS1, PAICS, VEGFC, RPS15A, RBMX, VDAC2, MARCKSL1, AASDHPPT, RFC3, KPNA3, TOMM70, C1R, UBE2N, MOB1B, IDH1, FAM120A, RBM3, HDLBP, IDI1, CALR, ACTR3, NDUFA13, GLB1, PSMC3, SLC44A1, USO1, ILF3, NDUFB10, GPD2, PEF1, EPHB2, RNPEP, ALDH9A1, PTGR1, RBBP5, SNX1, CBR1, RRBP1, AP1B1, CHST3, ILK, CUL2, NSUN2, LAMA1, PRSS23, EPHX1, STAT3, ALDH1B1, LCMT1, SNRPD2, MCM2, TBL3, APOL2, DNAJC7, TSNAX, CSTB, ACTR10, YWHAE, RCN1, ACTB, COQ6, CMPK1, EIF2A, MMP7, SF3B1, DPP9, SERPINB6, MVP, RRM1, EIF3G, CHST14, DHRS7B, LACTB2, COL7A1, FTO, RPL7A, THBS1, MYG1, PGAM1, GNA13, MRPS7, PITPNA, ISG15, RNPS1, MAT2A, HMGB3, MBTPS1, STOML2, MMP13, ATP6AP2, NXN, PRKCSH, ADSS2, CNBP, CAVIN3, EEF2, COL6A1, DEK, IGFBP7, QPCT, GFM1, PDGFD, TPP2, BUB3, TLN1, USP39, MAGOHB, SFRP1, EIF2S1, NOP56, FKBP2, CRABP2, MGP, AIMP1, CFH, EIF3L, NCKAP1, DPM1, RPS24, SSR1, PPP1CB, HIBCH, RPS20, IGF2R, CLTB, SFXN1, EIF3F, COL12A1, SNU13, ALCAM, AKR1A1, CDH2, PPP3R1, NSF, CPOX, FLNB, PSMA7, IMMT, WDR1, CLSTN2, LDHA, FEN1, PLOD2, KRT16, TXNDC17, RAB5A, PDIA6, PSMD8, EMC1, HSD17B4, TPBG, ACAA1, AHSA1, ITPA, SH3BGRL, ACAT1, IDE, BAG6, XPO5, ATP1A1, CRTAP, NMT1, VASP, UBA1, NUDC, FAF1, UBE2S, GNPDA1, LAS1L, HSD17B10, ACLY, ATP1B3, MAPK1, SNRPD1, RPL38, PARP1, NPEPPS, PNP, TOR1B, PLTP, RAP1GDS1, YBX3, HYOU1, OAT, PVR, ALDH3A2, EIF4A3, SERPINA1, QSOX1, DKK3, CTNND1, CD109, PIN1, PTCD3, TAGLN2, TBCE, NPTX2, PSMB4, GNAI1, TOP1, TIMP1, PSPH, PTGES2, EIF3H, SMPD1, RPL10, METRNL, RPP40, ARPC4, RAC1, EXOSC8, AXL, PSMG1, DNAJA2, NAP1L4, MRPS23, PSMA2, P4HB, ULBP2, ATP5F1C, CAV1, ATP6V1A, CCT2, THY1, PGRMC2, BANF1, GDI1, COL6A2, PLOD1, LAMC1, C4A, SFPQ, CTSA, SAMM50, NUDT16L1, SMARCA5, APMAP, THOC5, USP5, NOLC1, HEBP1, HDGF, SRPX, TMEM165, CALML5, FBXO22, BROX, GRPEL1, SDC4, MYDGF, ESD, KTN1, RPL27A, THOC3, GNAI2, SEC22B, RAB14, ARL2, RPL3, CAPZB, CAD, DAG1, FKBP10, CCDC80, KYAT3, DERA, DRG2, CTNNB1, VPS26A, PHGDH, RTN3, MRI1, RPL13, ATG7, PYCR1, TMEM14C, SMU1, NPM1, TFPI, PHB1, CAPNS1, MRPL2, EIF5B, FKBP3, DUSP3, NQO1, UCHL1, TUBB6, CYP20A1, MVD, H3-4, WDR12, RPS25, TARDBP, CNN3, ASPSCR1, PEA15, CARHSP1, AIMP2, GOLM1, ABHD14B, MMS19, SEC31A, IPO5, ALAD, SHMT2, POLDIP2, UQCRC2, CHID1, G3BP2, HNRNPH3, CKAP4, GOLIM4, ANPEP, LTBP1, NIBAN2, PLXDC2, ADSL, GRB2, TIAL1, DYNC1LI2, NUP88, RANBP1, SDHB, PFN2, MGST3, MGST1, RPRD1B, LOX, PCOLCE2, WDR77, HNRNPA2B1, ATP6V1B2, ELL2, EIF3I, DDX17, ADAM10, LMNB1, ENO1, SRSF6, CSTF3, VIM, PSMB5, SSBP1, MOGS, GLOD4, TOMM40, GRN, SLC25A24, VRK1, ACSL3, AGPS, CSDE1, RBM4, HNRNPH1, DCPS, GCLC, EMC2, ELAC2, HNRNPK, BCAT1, ACTR2, FGF2, RAD23A, TALDO1, SERPINE2, FLRT2, TXNDC5, HTRA1, PSMA5, GRWD1, DSG2, TUBB2A, RCC1, RPL31, ELOVL1, SCAMP3, PGM1, CAT, KPNA2, RPL28, PPP1CA, KRT86, MAPRE1, XPOT, GOT2, MCM5, TSLIG3B, NAGK, CBX1, UBQLN2, CSE1L, ACOT7, GLMN, PLEC, POLR2E, TRHDE, STOM, RFC2, RPS2, PTPRS, YPEL5, FSCN1, PSMD7, COL16A1, PBDC1, U2AF2, RTRAF, CCDC47, NAA15, RDX, RAB13, FBLN5, CTSZ, CLIC4, EXOSC2, CKB, VBP1, RPL24, STX4, RPL30, LIMS1, KRT17, EIF3K, TMED1, BASP1, UGDH, CYTL1, KRT33B, MAP1A, RACK1, HSPA8, DNAAF5, APEH, FH, CORO1C, DDX21, CYB5R3, NME1, FUCA2, ATIC, LARS1, PCBP2, PIR, RPS5, EIF3C, MFAP4, ARPC5L, HACD3, NAE1, NAXE, TK1, SIAE, CUL1, EEF1D, CTPS1, DSTN, DDX39A, ERH, EMC6, EIF2B1, PRKDC, DDX18
